Paper: PMC10851296
Gene lists read by software from the paper's tables and supplementary files (Rummagene). Names were converted to human gene symbols, whatever the organism studied; row order is not kept.

Column: main.nxml-Table_2-Trial_No
Genes (10): ATP5PF, F10, F11, F12, F2, F3, F5, F7, F8, F9

Column: main.nxml-Table_4-Trial
Genes (6): C2, C3, C4A, C5, C6, C7
